Paper: PMC12276345
Source: Rummagene, which extracts columns of genes from supplementary tables. Genes are given as human symbols even where the study used another organism, and not in the table's order.

Column: 43856_2025_1012_MOESM2_ESM.pdf-1-Protein
Genes (9): OSM, FGF21, TNFSF14, HGF, VEGFA, CCL11, IL18R1, FGF19, CDCP1

Column: 43856_2025_1012_MOESM2_ESM.pdf-2-Protein
Genes (8): VEGFA, HGF, TNFSF14, FGF21, IL18R1, CDCP1, CCL11, OSM
